Paper: PMC7731744
Source: Rummagene, which extracts columns of genes from supplementary tables. Genes are given as human symbols even where the study used another organism, and not in the table's order.

Column: 13023_2020_Article_1629.nxml--Gene
Caption: Pairwise correlations identified **2**  Genes in putative co-expression network with PEF1 transcripts in OP-MG orbicularis oculi muscleANGPTL4PPARGFMO2BCL2TIMP4MMP16
Genes (6): ANGPTL4 BCL2 FMO2 MMP16 PPARG TIMP4

Column: 13023_2020_1629_MOESM1_ESM.docx-2-Gene_Symbol
Caption: protocol and qPCR performed using the RT2 SYBR Green Mastermix (Qiagen) on the QuantStudio **1**  Additional file 1. Supplementary Table S1 present the results of the quality of RNA extracted from the orbital muscles. Table S2 depicts the raw data informing the reference gene selection and Table S3 the genes which were highly expressed in extraocular muscle and orbicular oculi muscles. Supplementary Figure S1. Differentially co-expressed gene pairs between OP-MG and control orbicularis oculi muscle ranked by significance derived from Fisher’s Z test. Figure S2. Scatter plot of gene expression levels in two extraocular muscles and nine orbicularis oculi muscles
Genes (27): ACTB ACTN2 ANKRD1 BNIP3 CANX CCN1 CCN2 CHRNA1 CSNK2A2 DDR2 DDX17 DES GAPDH GPNMB IL6 MMP2 MYH1 MYH2 MYH3 MYL12B NFKBIA PDK4 PPP1R2 RGS2 SH3BGR TMBIM6 ZFP36L2
